Paper: PMC11093604
Source: Rummagene, which extracts columns of genes from supplementary tables. Genes are given as human symbols even where the study used another organism, and not in the table's order.

Column: jci-134-167419-s139.xlsx-Top_hit-Top_hit; jci-134-167419-s140.xlsx-Fig_S4E-Unnamed_0
Genes (191): NOP58, TCF20, KCNG3, C14orf93, SART1, ZNF148, IFRD2, GATAD2A, PIAS2, DNAJC7, KDM5B, KAT14, ETV6, PTPRD, KLHL14, SLX4, KDM2B, NSMCE4A, CEP170, PRDM2, CHD4, ZHX1, ZBTB38, STK4, UBE2S, LMNB2, ZNF592, EXOC2, HMBOX1, ADAM9, CBX1, NCAPG2, AARSD1, NSMCE3, PDHX, TRIM24, CELF2, PRKD2, THUMPD3, SUN1, N4BP2L2, CASZ1, UTP20, KDM5C, PWWP2A, SUMO2, ATP8A1, NXNL2, XPO6, PCARE, SLBP, SUMO3, ZNF202, SNIP1, NDUFS1, TAP1, SAP130, RLF, CLTA, KIF16B, RPS6KA5, PHC2, ARID4A, ZMYM3, RNF25, EP400, STK17B, ACOT2, KCMF1, PRDM1, RBM25, PAFAH1B2, ZNF611, ARID5B, RAD54L2, RNF111, RNF40, MBD1, ATG4D, EPC2, RAD21, ZNF746, PHIP, DICER1, ZSCAN25, PBRM1, SP3, RASAL3, KDM5A, SUPT6H, ZNF407, NDUFA9, LNPK, BEND3, SF3B2, UTP3, SMC6, ZNF800, BAZ1A, SH2D5, FAR2, MAP3K5, GPRIN3, GMFG, DNTTIP2, ZMYM4, ZNF225, ZFP62, CDK9, AP3S1, TRRAP, RFX1, ZNF644, DRC4, SSH2, ARID4B, ZBTB33, NFIL3, VPS11, PIGS, LPP, PIAS4, RSF1, VRK3, PREX1, NFRKB, ZBTB4, MOB2, ATRX, SETD5, VPS72, SLC25A33, FGD2, PARP12, FCHO1, SMC5, ZBTB37, PSMC1, RAMP2, ZBTB20, ZKSCAN3, GSK3A, BRMS1L, ZNF687, RAD18, FBXW7, PIAS3, ZNF777, SMCHD1, DCP1A, WIZ, RANGAP1, DMAP1, LATS2, MBOAT7, PIAS1, ZNF827, NEIL1, ANKHD1, ITGA1, SMARCA2, TRIM28, BPTF, MORC3, TBC1D10C, GTF2I, PIK3AP1, BAZ2A, XBP1, CTCF, DGKA, FKBP8, CTDP1, SUMO1, SMAD4, BRD8, GLYR1, TAF1, PEX5, L3MBTL2, MORF4L2, ZNF263, DDX41, KCTD1, MGA, MTA2, TNNI2, PHF14, ZNF646, PML, EPC1

Column: jci-134-167419-s140.xlsx-Fig_4D-Unnamed_0
Genes (6): FANCE, PIF1, FANCI, FANCD2, RECQL5, FANCM
